Paper: PMC6801518
Gene lists read by software from the paper's tables and supplementary files (Rummagene). Names were converted to human gene symbols, whatever the organism studied; row order is not kept.

Column: ijms-20-04945.nxml--Sirtuin
Caption: surviving, aging and inflammation [12,13]. Mammalian sirtuins are divided in seven family members (SIRT1-7, **Table 1**)  SIRT 1–7 characterization: size, localization, enzymatic activity and functionSIRT1SIRT2SIRT3SIRT4SIRT5SIRT6SIRT7
Genes (7): SIRT3 SIRT6 SIRT1 SIRT5 SIRT2 SIRT7 SIRT4
